Paper: PMC11321034
Gene lists read by software from the paper's tables and supplementary files (Rummagene). Names were converted to human gene symbols, whatever the organism studied; row order is not kept.

Column: mbc-35-ar114-s001.pdf-3-Unnamed_2; mbc-35-ar114-s001.pdf-3-Unnamed_3
Genes (10): CXCL14 CXCL3 CCL20 CXCR4 CCL8 IL6 CD86 CXCL2 CD163 CCL13

Column: mbc-35-ar114-s001.pdf-24-CCL7
Genes (6): MKI67 TOP2A IL10 PCNA CCL24 TNF
